Paper: PMC9886283 (part 183 of 238)
Gene lists read by software from the paper's tables and supplementary files (Rummagene). Names were converted to human gene symbols, whatever the organism studied; row order is not kept.

Column: Table1.XLSX-target_module_dn_symbol-Unnamed_140
Caption: Click here for additional data file
Genes (2470): A2M AAAS AAR2 ABCA3 ABCC6 ABCD2 ABCF2 ABHD17A ABHD18 ABL1 ACACA ACAD10 ACADM ACAT1 ACAT2 ACD ACE ACKR4 ACO1 ACP1 ACP3 ACP6 ACSF2 ACTB ACTL6B ACTN1 ACTN3 ACTN4 ACVR2A ACYP1 ADA ADAM12 ADAM19 ADAM22 ADAM23 ADAMTS1 ADAMTS6 ADCY3 ADCY8 ADGRB1 ADH5 ADI1 ADRA2C AFDN AFG3L2 AGO3 AGO4 AGPAT4 AGRN AHCY AIMP1 AJAP1 AK2 AK4 AKT1 AKT3 ALAS1 ALCAM ALDH18A1 ALDH1B1 ALDH3B1 ALDH4A1 ALDH9A1 ALDOA ALG12 ALG3 ALG6 ALOX5AP ALOXE3 ALPL AMBRA1 AMD1 AMFR AMIGO2 AMZ2 ANAPC15 ANGPT2 ANGPTL4 ANK3 ANKRA2 ANKRD10 ANO1 ANP32B ANP32E ANXA11 ANXA5 ANXA7 AOC2 AP1S2 AP2A2 AP2M1 AP2S1 AP3B2 AP3D1 AP4E1 APBB1 APC2 APEX1 APH1B API5 APIP APLP2 APMAP APOL2 APOO APPBP2 AQP1 AQP5 AQP7 ARB2A AREG ARF1 ARFGEF2 ARFIP2 ARHGAP1 ARHGAP25 ARHGAP26 ARHGAP33 ARHGDIG ARHGEF17 ARHGEF28 ARHGEF3 ARHGEF6 ARID3A ARIH1 ARK2N ARL4A ARL4C ARL6IP4 ARMC8 ARMC9 ARMCX6 ARMH3 ARNT2 ARPC5L ARPP19 ARPP21 ARRB1 ARSA ARVCF ASCC3 ASIC3 ASMTL ASNSD1 ASPH ASRGL1 ASS1 ATAD5 ATF1 ATF6 ATM ATMIN ATOSB ATOX1 ATP11A ATP13A1 ATP1B2 ATP5F1A ATP5F1B ATP5F1D ATP5F1E ATP5IF1 ATP5MC1 ATP5ME ATP5MJ ATP5PD ATP5PF ATP6V0B ATP6V1C1 ATP6V1D ATP7A ATP8A2 ATPAF2 ATR ATXN1 ATXN10 AUNIP AURKAIP1 AXL AZGP1 B3GAT3 B3GNT3 B4GALT5 B4GALT7 BABAM1 BAG5 BAG6 BAIAP3 BASP1 BBIP1 BBLN BBOF1 BBS7 BBS9 BCAN BCAT2 BCCIP BCL2L14 BCL2L2 BCL9 BDH2 BECN1 BEND5 BET1L BEX1 BID BIK BIN1 BIRC5 BLCAP BLMH BLTP1 BLVRA BLVRB BMI1 BMPR2 BMS1 BNC1 BNIP3 BNIP3L BOLA1 BRCA2 BRD3 BRF2 BRINP1 BRINP2 BRSK2 BST2 BTBD8 BTD BTG3 BTN2A2 BTN3A3 BUB1 BUB1B BUB3 BUD23 BUD31 BZW1 C11orf21 C11orf24 C12orf43 C17orf75 C1QB C1QBP C1QTNF1 C1orf174 C1orf50 C21orf91 C2CD5 C2orf68 C3orf18 C3orf52 C5orf22 C6 C9orf40 C9orf78 CA2 CA4 CA9 CAB39 CABIN1 CACNA1C CACNG2 CALB2 CALM3 CALR CALU CAMK1D CAMKK2 CAMKMT CAMLG CAMSAP2 CAND2 CANT1 CAP1 CAPN11 CAPN5 CAPRIN1 CAPZA1 CAPZA2 CARD9 CARF CASKIN2 CASP4 CASP5 CAT CAV1 CAVIN2 CBFA2T3 CBX3 CBX4 CCDC102B CCDC51 CCDC59 CCDC85B CCDC86 CCDC88C CCDC92 CCL11 CCN5 CCNA2 CCNB1 CCNB1IP1 CCNB2 CCND2 CCNG1 CCNG2 CCNI CCR5 CCRL2 CCT3 CCT4 CCT5 CCT6B CCT7 CD14 CD151 CD1D CD200 CD302 CD320 CD36 CD37 CD4 CD46 CD59 CD68 CD86 CDA CDADC1 CDC123 CDC14A CDC23 CDC25A CDC25B CDC25C CDC37 CDC42BPA CDC45 CDC7 CDCA8 CDH10 CDH15 CDH2 CDH6 CDH9 CDIP1 CDK1 CDK16 CDK20 CDK2AP2 CDK4 CDK5R2 CDK5RAP1 CDK5RAP2 CDKL1 CDKL2 CDKL3 CDKN1A CDKN1B CDKN2D CDS2 CDT1 CEACAM1 CEBPB CELSR3 CENPA CENPM CENPN CENPO CEP152 CEP162 CEP295 CEP55 CEP57 CEP70 CEP83 CERK CES2 CETN3 CFAP46 CFAP74 CFB CFDP1 CFI CHCHD7 CHD5 CHD7 CHERP CHM CHMP1B CHMP2A CHMP4A CHMP5 CHMP7 CHPT1 CHST2 CHST3 CHSY1 CHUK CIAPIN1 CIRBP CIZ1 CKAP2 CKAP4 CKAP5 CKMT2 CKS1B CKS2 CLASP1 CLCN4 CLDN11 CLEC1A CLEC7A CLGN CLIC1 CLIC2 CLIC4 CLINT1 CLN6 CLN8 CLPB CLPP CLSTN1 CLTA CLTB CLTC CLUH CMAS CMKLR1 CMPK1 CMTM6 CNBP CNGA1 CNKSR1 CNKSR2 CNN2 CNNM1 CNNM2 CNOT1 CNOT6 CNOT7 CNP CNPPD1 CNR2 COA4 COA7 COASY COG4 COG5 COG7 COL16A1 COL18A1 COL4A1 COL4A3 COL4A4 COL8A2 COL9A1 COLQ COMMD4 COMMD8 COMMD9 COPG1 COPS2 COPS4 COPS5 COPS7A COPZ1 COQ2 CORO1B COTL1 COX10 COX11 COX7A2 COX8A CPED1 CPLX2 CPNE1 CPNE3 CPOX CPT2 CRABP2 CREB1 CREBZF CRHR1 CRISP2 CRK CRLF3 CROCC CRTAP CRTC3 CRYBG2 CRYL1 CSE1L CSF2 CSGALNACT1 CSK CSNK1D CSNK2A1 CSPG5 CST3 CSTB CTNS CTSH CTSK CTSW CUL2 CUL3 CUL4B CUL7 CUL9 CUX2 CXCR4 CXXC1 CYB5B CYB5R1 CYC1 CYCS CYFIP1 CYFIP2 CYP4F3 CYP51A1 CYREN CYTH1 CYTH2 CYTH3 CYTH4 DAG1 DAGLA DALRD3 DARS1 DAZAP1 DBF4 DBNDD1 DCAF1 DCAF4 DCAF8 DCK DCLK2 DCPS DCXR DDAH1 DDX10 DDX23 DDX27 DDX3Y DDX42 DDX50 DDX56 DECR1 DECR2 DENND1B DENND5A DENND6B DENR DERA DET1 DGCR8 DGKG DGUOK DHCR24 DHCR7 DHFR DHRS12 DHTKD1 DHX16 DHX35 DHX40 DHX8 DIAPH1 DIMT1 DIO3 DIPK1A DKC1 DKK3 DLC1 DLD DLK2 DNA2 DNAH6 DNAH7 DNAI2 DNAI7 DNAJA1 DNAJA3 DNAJB1 DNAJB5 DNAJC17 DNAJC28 DNAJC7 DNAJC9 DNAL4 DNM1 DNM2 DNMT3A DNMT3B DNPH1 DOCK2 DOCK4 DOK3 DONSON DPF2 DPH2 DPM2 DPP6 DPYSL2 DRAP1 DRC3 DSC1 DSC2 DSCC1 DSN1 DTL DTX3 DTX4 DTYMK DUS4L DUSP11 DUSP3 DUT DVL1 DYNC1H1 DYNC1LI1 DYNLL1 DYNLRB1 DYNLT3 E4F1 EBI3 EBNA1BP2 ECD ECHS1 ECI1 ECI2 ECPAS ECSIT ECT2 EDC4 EDN1 EEA1 EEF1A1 EEF1A2 EEF1D EEIG1 EFCAB11 EFCC1 EFHC1 EFHD2 EFS EHMT2 EIF2AK3 EIF3F EIF3H EIF3K EIF3L EIF4A1 EIF4A3 EIF4B EIF4ENIF1 EIF6 EIPR1 ELK3 ELL ELN ELOC ELOVL1 ELP4 ELSPBP1 EML3 EMP3 EN1 ENAH ENO2 ENTPD1 ENTR1 EP300 EPB41L4A EPHA4 EPHA5 EPHB1 EPHX1 EPRS1 EPS15 ERBB2 ERBB3 ERCC1 ERG28 ERH ERO1B ERP29 ERP44 ESD ESRRG ETF1 ETFB EVL EXO1 EXOSC8 EXOSC9 EXT1 EYA1 EYA3 EZH2 EZR F13A1 FABP5 FADD FADS1 FADS3 FAHD2A FAM168B FAM216A FAM50A FAM53B FAM8A1 FANCG FANCI FARS2 FAT2 FAU FAXDC2 FBL FBRS FBXL18 FBXL2 FBXL4 FBXO42 FBXW7 FCER1G FCN3 FDFT1 FEN1 FERMT2 FERRY3 FFAR3 FGD2 FGD6 FGFBP1 FH FHOD3 FIG4 FIS1 FKBP11 FKBP15 FKBP1B FKBP3 FLOT2 FLRT1 FLT1 FMR1 FN1 FOSL1 FOXA1 FOXD2 FOXM1 FOXN1 FOXRED2 FPR3 FRS2 FRS3 FSTL1 FTL FTSJ1 FUT1 FXR2 FXYD5 FZD3 FZR1 G3BP1 G6PC3 G6PD GAB1 GABARAPL2 GABBR1 GABPB1 GABRA4 GABRA5 GABRG2 GABRG3 GADD45GIP1 GAGE1 GAL3ST4 GALE GAPVD1 GAS2L1 GAS6 GAS7 GATA6 GBE1 GBX2 GCA GCAT GCKR GCNT1 GCNT3 GDAP2 GDF10 GDF15 GDI2 GEMIN2 GEMIN4 GFOD2 GINS1 GIPC1 GJA1 GJC1 GK GLA GLB1 GLMN GLOD4 GLRX3 GMDS GMPR2 GNA13 GNA14 GNAI2 GNAS GNB5 GNG10 GNL2 GNL3L GOLGA5 GOLGA8H GOLM1 GOLPH3 GOLT1B GP5 GPAA1 GPATCH2L GPHN GPI GPM6B GPN2 GPN3 GPR161 GPR162 GPR22 GPR39 GPR4 GPR87 GPRIN2 GPS1 GRAP GRB10 GRB7 GREB1L GRIK4 GRIN1 GRK2 GRK6 GRM3 GRN GRPEL1 GRSF1 GRTP1 GSN GSTA3 GSTO1 GSTP1 GSTZ1 GTF2E2 GTF2F1 GTF2H5 GTF3C3 GTF3C5 GTPBP1 GTPBP4 GTPBP8 H2AC8 H2AZ1 H2BC12 H2BC21 H3-3B HACD3 HADH HARS2 HAT1 HAUS4 HBEGF HBP1 HDAC1 HDAC3 HDAC6 HDGF HDLBP HECA HECTD4 HEPH HERC3 HES2 HEXB HFE HGH1 HIBCH HIF3A HIGD1A HIGD1B HIP1R HIRIP3 HJURP HLA-DQB1 HLA-DQB2 HLCS HMGB2 HMGXB3 HNRNPA3 HNRNPC HNRNPD HNRNPH1 HNRNPM HNRNPU HOXA6 HOXA7 HOXB6 HPCA HPS1 HPSE2 HS1BP3 HS3ST1 HS6ST1 HSBP1 HSD17B10 HSD17B14 HSD17B4 HSF4 HSP90AA1 HSPA12A HSPA13 HSPA14 HSPA1A HSPA2 HSPA4 HSPA4L HSPA5 HSPA8 HSPB6 HSPBP1 HTATIP2 HTATSF1 HTT HYAL4 IARS1 IARS2 IBTK ICA1 ICAM2 ICAM3 ICMT IDUA IFI35 IFIT1 IFNAR1 IFNGR2 IFRD2 IFT22 IFT57 IFT70A IFT74 IGF1R IGF2R IGFBP3 IK IKZF3 IL10 IL10RA IL10RB IL11RA IL16 IL18RAP IL20RA IL24 IL36R IL4R ILK ILKAP ILRUN IMPA1 INCENP INPP4A INPP5E INPP5K INPPL1 INSIG1 INSR INTS12 IPO13 IQCB1 IQCE IQSEC3 IRF2 IRF2BP1 ISOC1 IST1 ISYNA1 ITGA3 ITGAE ITGAX ITGB1BP1 ITGB5 ITGB6 ITM2C ITPK1 ITPR2 JADE1 JADE3 JAG1 JAK1 JAM2 JCAD JCHAIN JHY JUND KALRN KANSL1L KARS1 KAT8 KCNA1 KCNAB3 KCND1 KCND3 KCNG1 KCNH2 KCNJ6 KCNJ9 KCNK10 KCNK15 KCNK3 KCNK7 KCNMB2 KCNMB3 KCNMB4 KCNQ1 KDELR2 KDM1A KDM2A KDM4C KDR KHDRBS1 KHK KHNYN KIAA0040 KIAA0232 KIAA0319 KIDINS220 KIF11 KIF14 KIF15 KIF17 KIF18B KIF20A KIF2A KIF2C KIF3C KIF4A KIN KLC1 KLF3 KLF8 KLHDC3 KLHL18 KLHL21 KLHL22 KLHL24 KLHL36 KLK11 KLK12 KLK13 KLK7 KLKB1 KNL1 KNTC1 KPNA6 KPNB1 KRT10 KRT32 KRT5 KRT7 KYAT1 L3MBTL1 LAIR1 LAMA4 LAMB2 LAMB4 LAMP5 LARP1 LARP4 LARS1 LASP1 LAT2 LATS1 LBR LCAT LCMT1 LCP2 LDAH LDHB LETMD1 LGALS4 LHFPL2 LIG1 LILRB1 LILRB2 LILRB5 LIMA1 LIMCH1 LIMS1 LMAN2L LMNA LMNB2 LMO2 LMO3 LNPEP LPAR6 LPCAT1 LPGAT1 LRBA LRCH3 LRIF1 LRIG2 LRP10 LRP2 LRPPRC LRRC41 LRRK1 LSM1 LSM14A LSM2 LSM3 LSM4 LSM5 LSM6 LSM8 LST1 LXN LYRM1 LYRM4 LYZ MACROH2A2 MADD MAGEL2 MAK16 MALL MALT1 MAN1A1 MAN2A1 MAN2B1 MANBA MAOA MAP1S MAP2K1 MAP2K2 MAP2K3 MAP3K12 MAP3K3 MAP3K4 MAP4 MAP4K2 MAP4K4 MAPK1 MAPK11 MAPK8IP3 MAPKAPK2 MAPKAPK5 MAPRE3 MARCKSL1 MAST2 MATN1 MATR3 MAU2 MAVS MBD2 MBNL1 MBNL3 MBTD1 MBTPS1 MCF2 MCM10 MCM2 MCM3 MCM5 MCM7 MCPH1 MCTS1 MDH1 MDM2 ME2 MEAK7 MED21 MED25 MED6 MELK MEPCE MERTK METAP2 METRN METTL16 METTL22 METTL25B METTL4 METTL5 MEX3D MFAP1 MFAP2 MFAP4 MFAP5 MFF MFN2 MFSD6 MGA MGAT4A MGP MGST3 MICALL1 MID2 MIS18A MISP MITF MKI67 MKLN1 MKRN1 MKRN2 MKS1 MLEC MLST8 MME MMP2 MMP24 MMP28 MMUT MN1 MNAT1 MNDA MOB3B MOCS1 MOCS3 MOGS MORF4L1 MOSPD1 MOSPD2 MPHOSPH8 MPHOSPH9 MPPED1 MPST MPZL2 MRFAP1L1 MRM1 MRM3 MROH7 MRPL11 MRPL12 MRPL16 MRPL17 MRPL34 MRPL4 MRPL42 MRPL49 MRPL58 MRPS12 MRPS16 MRPS22 MRPS28 MRPS30 MRPS31 MRPS33 MRPS35 MS4A2 MS4A4A MSH2 MSL3 MSN MT2A MTA1 MTAP MTDH MTFR1 MTHFD1 MTHFD2 MTHFSD MTMR2 MTR MTSS1 MTSS2 MUL1 MVP MXRA5 MXRA8 MYBL2 MYCBP MYCL MYCT1 MYD88 MYL12A MYL5 MYL6B MYO1F MYO5A MYO5C N4BP2L1 N4BP3 NAA10 NAALAD2 NABP2 NACA NACAD NACC2 NAE1 NAIP NALF2 NASP NAT1 NBR1 NCAPD3 NCAPG NCF2 NCKAP1 NCOA4 NCS1 NCSTN NDC1 NDRG1 NDST3 NDUFA1 NDUFA3 NDUFA5 NDUFB1 NDUFB11 NDUFB2 NDUFB6 NDUFC1 NECAB2 NEDD4 NEDD9 NEIL3 NEK1 NELFB NELFCD NELL1 NENF NES NETO2 NEU1 NEU3 NFIL3 NFKBIA NFS1 NFYB NGDN NGFR NHERF2 NHLRC2 NHP2 NIBAN1 NID1 NID2 NIF3L1 NINJ1 NINL NIPA2 NISCH NIT1 NIT2 NKAIN1 NKX3-1 NLGN4X NMB NME3 NME4 NMT1 NOC3L NOC4L NOL11 NOL6 NOL9 NONO NOP10 NOP56 NOSIP NPC2 NPM3 NPR1 NPY NR1D2 NR1H3 NR2F2 NRXN1 NSA2 NSMAF NSMF NSUN3 NSUN5 NT5DC2 NUBP2 NUCB1 NUDCD3 NUDT13 NUFIP1 NUP107 NUP37 NUP54 NUP58 NUP62 NUP85 NUP88 NUP98 NVL NXN NXPH3 OCEL1 ODF2 OGDHL OGG1 OLFML1 OMG OR12D2 ORC2 ORC3 ORC4 ORMDL2 OSBPL10 OSBPL1A OSER1 OSGEP OSGIN1 OTULINL OVOL1 OVOL2 P3H4 P4HA1 PA2G4 PACC1 PACSIN3 PAF1 PAFAH1B3 PAFAH2 PAICS PAIP2B PAK1IP1 PAK3 PAK4 PAK5 PALB2 PANK3 PANX1 PAPPA PAQR3 PARN PARP11 PARP2 PARP4 PARP6 PATJ PBK PBXIP1 PCBD1 PCBP1 PCDH9 PCLAF PCM1 PCMT1 PCMTD2 PCNA PCNP PCNT PCNX2 PCNX4 PCSK1 PCYT1A PCYT1B PDCD1LG2 PDCD2 PDCD5 PDE1B PDE6B PDE7B PDGFB PDHB PDIA4 PDIA6 PDZD7 PDZK1IP1 PEX12 PEX14 PFDN2 PFDN6 PFKFB1 PFKFB2 PFKFB4 PFKL PFN1 PGAM1 PGAP1 PGAP2 PGD PGF PGM3 PGM5 PGRMC1 PHB2 PHC1 PHF10 PHKB PHKG2 PHTF1 PHYHIP PI3 PI4K2A PI4KA PIGB PIGP PIGT PIK3R1 PIP4K2B PIP5K1A PIP5K1C PITPNB PITPNM1 PKM PKNOX2 PLA2G12A PLA2G3 PLA2G4A PLA2G6 PLAC8 PLAGL2 PLAU PLCH2 PLD1 PLEKHA5 PLEKHF1 PLEKHF2 PLEKHG6 PLEKHH3 PLEKHM1 PLEKHO2 PLK1 PLLP PLOD3 PLPBP PLPP2 PLS3 PLXNB1 PLXNB3 PMAIP1 PMEPA1 PMF1 PMPCB PMVK PNISR PNKP PNMA2 PNP POF1B POLA1 POLA2 POLD2 POLD3 POLD4 POLE POLE2 POLE3 POLM POLR1D POLR2D POLR2H POLR2I POLR2K POLR2L POLR3D POLR3G POLRMT POMT2 PON2 POP4 POP5 POPDC2 POT1 POU2AF1 POU6F1 PPA1 PPARG PPAT PPIC PPID PPIE PPIF PPIH PPIP5K2 PPM1B PPM1H PPP1CA PPP1CB PPP1R10 PPP1R12B PPP1R13B PPP1R15A PPP1R37 PPP1R7 PPP2R2A PPP2R3A PPP2R3C PPP2R5E PPP3CA PPP4R1 PPP6C PPT2 PPWD1 PQBP1 PRDM1 PRDM5 PRDX1 PRDX3 PREB PREP PRIM1 PRKAA1 PRKAB2 PRKAR2B PRKCA PRKCG PRKD3 PRKN PRKX PRMT1 PRMT2 PRMT5 PRMT7 PROSER1 PRPF18 PRPF39 PRPF4 PRPF6 PRPS1 PRR36 PRR5 PRR7 PRRC2B PRRC2C PRSS16 PRUNE1 PRUNE2 PSD PSD3 PSEN1 PSIP1 PSKH1 PSMA3 PSMA4 PSMA7 PSMB10 PSMB5 PSMB6 PSMB8 PSMB9 PSMC1 PSMD4 PSMD8 PSMD9 PSME1 PSME3 PSMF1 PSMG1 PSMG2 PSRC1 PTEN PTGES2 PTGS1 PTGS2 PTK2B PTK6 PTK7 PTMA PTN PTOV1 PTP4A2 PTPN1 PTPN11 PTPN12 PTPRB PTPRD PTPRF PTPRK PTPRM PUF60 PUM3 PUS1 PUS7 PWP1 PXN PYCR1 PYCR3 PYGB PYGL PYGM QDPR QTRT1 R3HDM2 RAB11A RAB11FIP5 RAB15 RAB17 RAB1A RAB1B RAB32 RAB4A RAB5A RAB5IF RAB6A RAB6B RAB7A RABGAP1 RABGGTA RABIF RACGAP1 RACK1 RAD50 RAD54B RAD9A RAE1 RAI14 RALB RALGPS2 RALY RAN RANBP10 RANBP17 RANBP6 RANBP9 RAP1B RAP1GDS1 RAP2A RAPGEF2 RAPGEF3 RAPGEF4 RARRES2 RARS1 RASGRP3 RBBP4 RBBP6 RBBP8 RBL2 RBM14 RBM15 RBM28 RBM41 RBM42 RBMX RBMX2 RBP4 RCBTB2 RCC1L RCHY1 RECQL4 REEP4 RELA RELN RER1 REXO2 RFC2 RFC3 RFTN1 RFWD3 RFX2 RFX3 RFX5 RGP1 RGS16 RGS17 RGS6 RGS9 RHBDF2 RHBDL1 RHBG RHEB RHOA RHOBTB2 RHOC RHOD RIC3 RIMS2 RIPK1 RIT1 RLF RLIG1 RLN2 RMND1 RNF10 RNF11 RNF111 RNF114 RNF122 RNF187 RNF19A RNF220 RNF31 RNF43 RNFT2 RNPEP ROBO3 ROR1 ROR2 RORC RPA1 RPA3 RPIA RPL12 RPL13 RPL19 RPL22 RPL23A RPL26 RPL26L1 RPL28 RPL30 RPL31 RPL32 RPL34 RPL36 RPL36AL RPL37 RPL37A RPL38 RPL41 RPL6 RPLP1 RPN1 RPP38 RPRD2 RPS13 RPS14 RPS15A RPS19 RPS2 RPS23 RPS27L RPS29 RPS4X RPS4Y1 RPS6 RPS6KA2 RPS6KA4 RPS6KA6 RPS7 RPSA RPUSD2 RRAGA RRAGC RRBP1 RRP15 RSAD1 RSAD2 RSL1D1 RSRC1 RTCA RTN3 RUNDC3A RUNX3 RUSC2 RUVBL1 RWDD2B RXYLT1 S100A10 S100A5 SAC3D1 SACM1L SACS SAE1 SAFB SAFB2 SAMM50 SAR1A SART1 SAV1 SBNO2 SCAF8 SCAMP1 SCAMP3 SCAND1 SCCPDH SCG3 SCN2B SCN3A SCN7A SCN8A SCP2 SCRIB SDAD1 SDHB SDR39U1 SEC13 SEC14L5 SEC23A SEC23IP SEC31A SEC61A1 SEC61B SEC61G SEC62 SECISBP2L SEH1L SELP SEMA4F SENP3 SENP6 SENP7 SERBP1 SERGEF SERPINA1 SERPINA7 SERPINB1 SERPINB13 SERPINB6 SERTAD3 SET SETD2 SETD3 SETD5 SETD6 SEZ6L SF3A2 SF3B1 SF3B5 SFPQ SFRP5 SFXN1 SGK1 SGPL1 SH2D3A SH3BGRL3 SH3BP2 SH3GL1 SH3GL2 SH3GLB1 SHARPIN SHCBP1 SHLD2 SHMT1 SHMT2 SHOC2 SHQ1 SHROOM2 SIGIRR SIGLEC7 SIK3 SIKE1 SIL1 SIPA1 SIRT4 SIX1 SKIC3 SKIC8 SKP1 SKP2 SLC10A3 SLC11A2 SLC12A9 SLC14A1 SLC15A2 SLC16A3 SLC16A4 SLC16A6 SLC19A2 SLC20A1 SLC22A3 SLC24A1 SLC25A15 SLC25A20 SLC25A3 SLC25A38 SLC25A6 SLC27A6 SLC28A3 SLC2A11 SLC31A2 SLC35A1 SLC35B1 SLC38A6 SLC3A2 SLC41A3 SLC43A3 SLC44A1 SLC67A2 SLC6A8 SLC6A9 SLC7A1 SLC7A5 SLC7A8 SLC8A2 SLC9A8 SLIRP SLIT1 SLIT3 SLITRK2 SLK SMARCA2 SMARCA4 SMARCAL1 SMARCC1 SMARCE1 SMC1A SMC2 SMC4 SMCHD1 SMO SMPX SMS SNAI2 SNAPC2 SNAPC4 SND1 SNF8 SNPH SNRNP40 SNRPA SNRPC SNRPE SNRPF SNRPG SNRPN SNTA1 SNU13 SNX1 SNX11 SNX17 SNX24 SNX6 SNX7 SOCS3 SOD3 SORT1 SOX2 SPA17 SPAG5 SPART SPATA2 SPATS2L SPIN1 SPINT1 SPINT2 SPN SPON1 SPR SPRED2 SPRY2 SPTBN5 SPTLC2 SPX SQLE SQSTM1 SREBF1 SRGAP3 SRP72 SRPK2 SRPRA SRPRB SRRM1 SRSF3 SRSF6 SS18L2 SSB SSBP1 SSR1 SSR2 SSX7 ST3GAL6 ST6GALNAC2 ST8SIA3 STAM2 STARD7 STAT2 STAT6 STEAP1B STK11 STRN3 STX16 STX17 STX2 STX4 STXBP1 STXBP5L STYK1 SUCLG1 SUCO SUMO3 SUPT16H SUPT3H SUPT7L SUPV3L1 SUSD4 SUV39H1 SUZ12 SYF2 SYN1 SYNC SYNCRIP SYNE1 SYNGR2 SYNRG SYPL1 SYT5 TAC3 TACC3 TACO1 TADA3 TAF13 TAF2 TAF5 TAF6 TAF7 TALDO1 TARDBP TARS1 TASL TASOR2 TBC1D13 TBC1D17 TBC1D22A TBC1D4 TBC1D5 TBCA TBCB TBCD TBL1X TBL2 TBP TBX1 TBX21 TCAF1 TCEA1 TCEA2 TCEAL4 TCERG1 TCF12 TCIRG1 TCOF1 TDG TDP1 TDRKH TEAD3 TEDC2 TEFM TERF2IP TES TESC TESK1 TEX10 TFAM TFAP2A TFB2M TFDP1 TFEC TFPI TFPI2 TGFB1I1 TGFB3 THAP11 THAP3 THAP4 THBS3 THEMIS2 THOP1 THRA THUMPD1 TIAL1 TIMELESS TIMM10 TIMM17A TIMM23 TIMM9 TIPIN TK1 TKT TLE1 TLE3 TLK2 TLR5 TLR6 TM4SF5 TMA16 TMBIM1 TMC5 TMED10 TMED3 TMED9 TMEM134 TMEM135 TMEM147 TMEM151B TMEM158 TMEM168 TMEM176A TMEM185B TMEM187 TMEM223 TMEM35A TMEM47 TMEM50A TMEM59L TMEM74B TMEM97 TMPO TMPRSS4 TMT1A TNFRSF10B TNFRSF1A TNFRSF1B TNFRSF21 TNFSF10 TNFSF12 TNFSF8 TNIP1 TNIP2 TNK2 TNNI3 TNNI3K TNPO1 TNPO3 TOMM20 TOMM34 TOMM70 TOP1 TOP2A TOP2B TOPBP1 TP53 TP53BP1 TP73 TPD52L2 TPI1 TPPP TPR TPSB2 TPST1 TPX2 TRA2B TRADD TRAF1 TRAF6 TRAFD1 TRAK2 TRAM2 TRANK1 TRAP1 TREM2 TRIB1 TRIB3 TRIM13 TRIM15 TRIM26 TRIM33 TRIP4 TRMT1L TRNAU1AP TRO TROAP TRPC6 TRPV2 TSC22D1 TSC22D2 TSFM TSG101 TSGA10 TSLIG3A TSN TSNAX TSPAN13 TSPAN14 TSPAN3 TSPO TSR1 TTC22 TTC23 TTC33 TTC9 TTI2 TTK TTLL4 TTLL7 TUBA1B TUBB3 TUBB4A TUBGCP2 TUFM TUT1 TWF1 TWF2 TXLNA TXNRD3 TZMP1 U2AF1 U2AF2 UBA3 UBB UBE2A UBE2B UBE2C UBE2E1 UBE2G1 UBE2I UBE2M UBE2N UBE2S UBE2V2 UBE2Z UBE3C UBE4A UBL5 UBOX5 UBP1 UBTD1 UGCG UGDH UGP2 ULK1 ULK2 UMPS UNC119 UNKL UPF1 UPF3B UQCC1 UQCR10 UQCR11 UQCRC2 UQCRFS1 USB1 USP1 USP13 USP15 USP22 USP25 USP27X USP7 UTP11 UTP18 UTP20 UTP3 UXT VAPA VAPB VARS1 VASH1 VAT1 VAV1 VBP1 VCP VDR VEGFA VEZF1 VILL VIPAS39 VNN2 VPS13C VPS16 VPS26A VPS28 VPS72 VRK2 VWA8 WASHC5 WBP4 WDR1 WDR12 WDR18 WDR43 WDR48 WDR6 WDR82 WEE1 WFDC1 WIPF2 WLS WNT4 WNT6 WNT7A WSCD1 WWC3 XCL1 XPC XPNPEP3 XYLT2 YARS1 YARS2 YBX3 YIF1A YIPF3 YIPF4 YKT6 YPEL1 YPEL5 YRDC YTHDC1 YTHDC2 YTHDF1 YTHDF2 YTHDF3 ZAP70 ZBTB11 ZBTB38 ZBTB39 ZC3H13 ZC3H15 ZC3H4 ZCCHC2 ZCWPW1 ZDHHC11 ZDHHC13 ZDHHC18 ZDHHC6 ZDHHC7 ZER1 ZFAND1 ZFAND3 ZFAND5 ZFHX3 ZFP36 ZFP36L1 ZFYVE26 ZFYVE9 ZHX2 ZKSCAN8 ZMIZ2 ZMYM5 ZNF133 ZNF135 ZNF174 ZNF224 ZNF232 ZNF234 ZNF254 ZNF280B ZNF280D ZNF292 ZNF302 ZNF32 ZNF331 ZNF334 ZNF34 ZNF343 ZNF350 ZNF354A ZNF385D ZNF394 ZNF423 ZNF428 ZNF44 ZNF440 ZNF442 ZNF444 ZNF446 ZNF500 ZNF506 ZNF550 ZNF609 ZNF614 ZNF623 ZNF654 ZNF668 ZNF669 ZNF688 ZNF706 ZNF74 ZNF75D ZNF79 ZNF813 ZNF821 ZNRD2 ZSCAN18 ZWINT ZZEF1
